Gene lists read by software from the paper's tables and supplementary files (Rummagene). Names were converted to human gene symbols, whatever the organism studied; row order is not kept.

Genes (203): EPAS1 PTCH1 E2F5 SHH PIK3R1 FAM3B SPTLC2 SUZ12 MAP2K3 SOD3 GAST SLC27A4 ACVRL1 SLC3A2 CCL1 TET1 FSHB CBFA2T2 TAF4 ALDH1A2 ULBP1 IFT57 ABCB4 GPC1 CREM DNAJC5 ATF4 ELL2 SH2B1 HIF3A HNF1A TCF7L1 ASF1A CTNNB1 PTEN NKX2-1 TAF4B NR3C2 OGT CYBB ARNT TCOF1 LAMA4 SOAT1 NHLRC1 FOXA3 GLIS2 PPARD IFNG TLR3 ADRB1 HHEX COMMD1 BMP1 NCK2 ZFHX3 ADORA3 FOXA2 PSEN1 CYP1A1 SP1 ONECUT1 PDGFC NR5A2 HDAC11 BDNF LHX5 NOX4 SOX15 KLHL40 LCAT NPAS3 OLIG1 INHA ACE2 PINK1 TET3 SOX2 RAX PLAGL2 KRT14 HNF1B VHL BAX EMD CNMD JARID2 ASXL1 ZMPSTE24 CEBPB SLC27A1 UCP1 TAPBP MSTN NAGLU KCNE2 ALDH2 HSPA8 DDIT3 POR LHX1 PTPN11 RDH16 RYR3 PDE3B HIF1A IL5 TP53 CLOCK CYB5R4 SCAP TRG GDF9 CEBPA OSM FBN1 HSPBP1 TP73 SCLY SCUBE3 EIF2AK4 ARNT2 VEGFB PPARGC1B C1QL4 ID4 ZMIZ1 STAT3 EIF2AK3 ADAM15 HOXA10 OGA CLEC4M SPARC CFB SOX9 ASCL1 MECP2 CDKN2A TLL1 SEL1L TAP1 B3GNT6 PPARG IL10RA B2M USP19 E2F1 IL1B CARM1 MYCN ATOH1 LRP5 NCEH1 APPL1 TOP2B TNFRSF1A NELFB PAF1 BRCA1 POU2F1 SELENOS MYC AHR NCOA3 SP3 GNAI2 TGFB1I1 FABP5 GIP APC SIRT1 EGLN1 ERAP1 WNT3A CTR9 CD38 ISL2 ZIC3 ARRB2 NPM1 LEO1 OPN4 SFTPC IGFBP2 XDH PRDX2 IMPACT NPAS1 EOMES MYH9 STK11 CREB1 SNX27 GRHL2 DRD2 CAV1 PTF1A TEAD2 RBPJ COL18A1 PRKG1 PDGFD
Column: mmc4.xlsx-Supplementary_table_3-Supplementary_table_3_related_to_figure_3
Caption: are restored to normal in the Nkx2-5+/Cre.Asb2fl/fl.Flnafl/y hearts (indicated by arrows and shown in **Table S3**)  Table S3. Ingenuity Pathway Analysis of the Upstream Regulators in the Set of Genes That Are Corrected in the Differentially Regulated Genes of the Nkx2-5+/Cre, Related to Figure 3Asb2-Flna double null hearts compared with the Nkx2-5+/Cre.Asb2-null hearts

Genes (341): PTHLH ATP2A2 IL5 MITF IFT57 JUNB E2F2 PTPRE RHOH EGR1 PIK3CG HOXA10 DDIT3 CTBP2 SIRT1 LYL1 ESR2 PDGFA MAFK LEPR TRIM24 KHDRBS2 NKX2-5 INHA NT5E KCNK9 LTB4R IKBKB SHH PRKG1 PPARGC1B ZBTB7A COMMD3-BMI1 UCP1 IGF1R GPD1 EN2 ALDH2 ASCL1 ALDH1A2 CFTR NANOG TLR3 PDZK1 TICAM1 EN1 PINK1 H4C3 SLC16A2 OGA TOPBP1 NR5A2 EOMES LIPE MYD88 CLCN5 TBX5 ADIPOR2 KLF15 PTEN SMARCA4 GAL3ST1 PTK2 PRKCI SP1 RBP1 RB1 EGLN1 NR2C1 MEN1 SLCO1C1 ARHGAP21 TAP1 RAPGEF3 BRCA1 PTPRJ INSR ATOH1 EIF2AK4 ATF2 CD38 HIRA MNX1 TIMP2 HMGA1 CYBB DOCK8 GNB5 COMMD1 SEMA7A AHR CAV1 TIMP1 CTNNB1 COL9A1 TP63 S1PR2 ANK1 CEBPB RBPJ PLAU HNF4A ARRB2 CTBP1 UBA3 TCOF1 MC3R E2F3 SKP2 USP19 NR4A1 CX3CR1 TP73 CX3CL1 PTGER4 JARID2 NFE2L2 EPAS1 THRB FH NOX4 CEBPA VLDLR TCF7L1 GNB1 ARNT2 BMAL1 SEL1L IRS2 MAPK8 FOXA3 NKX3-1 IL6 BRD2 APOE TRPC3 KDM2B GRHL2 UPK3A MOGAT1 CREM HIF1A ZFP36L2 BRD1 ACOX1 FOXH1 OSTM1 PRKCD DIO3 SUZ12 NUPR1 BMP10 FIGLA IL4 STAT3 POU2F1 RHO GNB2 XDH ASXL1 CD36 ATF4 MAT1A MAP2K3 OSM ZIC3 IL1A UGCG EGLN3 AGER F2R ACTL6A SREBF1 HSPA9 NR1D1 EFEMP2 EIF2AK3 LHX1 KAT6A NKX3-2 GATA1 SP3 FOXO1 CARM1 MYC E2F1 TAL1 GPX1 PPARA WNT3A SETD7 PDGFB GAST ID2 NR3C2 ABCA1 CLOCK RPL22 ADIPOQ IKZF1 SMAD7 TGFBR1 BSCL2 GPR132 NKX2-2 SAT1 CDKN2A RBCK1 TP53 SMAD5 DES ACE2 PML CD44 FOS NR1H2 CALR STAT1 TFE3 PAX6 SIN3A FAS PTCH1 KRT8 FOXA2 GATA4 HNF1B PSEN1 ZFHX3 GLIS2 HDAC1 BRD3 HTT IKBKG AQP1 GATA2 SASH1 SOX9 PPARGC1A ACKR3 BAX CCNH HNF1A ESR1 CHADL PPARD ERN1 JDP2 ADORA2A DICER1 IRS1 SERPINB5 DNMT3L YAP1 SLC25A13 AKR1B1 CREB3L3 CA4 PDX1 GPC1 RCOR1 SLC2A4 SSTR2 SLC13A1 SENP1 BAG6 HSD11B1 RCOR2 VHL KLF1 ADAM15 PTPMT1 DMTF1 DGAT1 TBX3 BACH2 DNMT3B IL10RA ID3 LEP TRIM28 HIPK2 KDM8 THRA IL15 RARA ABCB6 ELP1 STK11 CAPN2 FBN1 RUNX1 MERTK HUWE1 MTA1 ID1 TET1 LRP5 KDM1A LRAT ONECUT1 ABCB4 NELFB MAPK9 ARNT RARG AR MDM4 FAM3B IL1B PPARG SUPT5H BTNL2 LPL INHBA HOXA3 IKZF4 LIF NR4A3 MEF2C PTF1A ESRRG NFASC POR NPM1 ELL2 APC PER2 TBK1 ELK3 CIDEC IFNG SIX5 DDR1 MKNK1 GTF2I THRAP3 SOX2 GNL3 SOX15 DMD
Column: mmc3.xlsx-Supplementary_table_2-Supplementary_table_2_related_to_figure_3
Caption: among the top pathways altered in the Asb2 mutant hearts (Table S1, yellow highlights). **Table S2**  Table S2. Ingenuity Pathway Analysis of the Differentially Regulated Genes in Nkx2-5+/Cre, Related to Figure 3Asb2-null hearts versus control showing the upstream regulators whose downstream targets are differentially regulated in our dataset

Paper: PMC7078385
